Paper: PMC6721338
Gene lists read by software from the paper's tables and supplementary files (Rummagene). Names were converted to human gene symbols, whatever the organism studied; row order is not kept.

Column: 12944_2019_Article_1103.nxml--Gene_symbol
Caption: Breast cancer cells were seeded at a density of 5 × **1**  Primer sequences used in this study18S rRNAACC1FASNSCD1HMGCRABCG1ABCA1LXRαLXRβAPOE
Genes (6): APOE, FASN, ABCG1, SCD, HMGCR, ABCA1
